Gene lists read by software from the paper's tables and supplementary files (Rummagene). Names were converted to human gene symbols, whatever the organism studied; row order is not kept.

Genes (56): CFAP54, CHRNA4, ADORA3, AATF, CCL25, CELA2A, COL12A1, CFAP90, FBXO4, CCR1, ALOX5, CKM, ENPP3, DUSP5, CRACDL, AK1, BAIAP2L2, EMG1, EMID1, CDK6, ABHD17C, COA5, C4A, BIN3, ALDH1A2, EFNA5, C2, DEAF1, EMB, ABRA, CHRM2, DTYMK, BMP7, CEP192, APBB1IP, BCAT1, FAM124A, BAZ1A, ENO3, DYNLRB2, CD209, AVEN, B9D1, CENPS, DDC, CCDC71L, CDC34, ARRDC3, CA12, DGKH, BMP1, CARMIL1, DSE, ACOT11, CPM, CTSH
Column: 40104_2026_1515_MOESM1_ESM.docx-5-Gene_Symbol

Genes (68): MAP4K1, PGM2, OAS1, NOL6, LDLR, GINS2, LRRC4, LONP2, NRROS, OCIAD2, P2RY2, IL1R2, GIMAP6, MAP3K8, ITGB1BP2, NT5C, FJX1, GAMT, NMRK2, IQGAP2, LYRM1, FN3K, IRAK3, NES, GJA8, IYD, HACD4, HIPK2, PGAM2, NENF, HUS1, MAMSTR, MGAM, GALNT15, GFRA3, NCS1, MMP19, KCND3, PDLIM7, KBTBD13, LEPR, NTN4, LRPAP1, NMNAT3, ORAI1, FMO2, ITGA4, MACROD1, NCF2, LSMEM2, LIN7B, MMP24, PEBP4, JSRP1, OSMR, IQCK, PHC3, P2RY11, IGFBP3, GPM6A, LCLAT1, FLRT3, MEGF11, MAP3K2, GPRC5A, NIN, PEAK1, MYO5A
Column: 40104_2026_1515_MOESM1_ESM.docx-5-Gene_Symbol_1

Genes (66): SERF1A, SCN2B, PLAT, TMTC3, RAI14, TSPAN10, SNX30, TENM4, ZNF704, VAT1L, ZC3H12A, TIPE1, TREX1, SLA, PRR33, WFDC1, TFR2, SPIDR, TLCD3A, STEAP3, WNT9B, SMIM11, RBM3, SLC6A6, PRXL2B, TFEC, TLR4, RIF1, PHIP, PTPRE, PLPP6, RORC, SMPDL3A, RAB7B, UPP1, PRRX2, UCP2, S100A14, STC1, PLSCR4, SLC5A6, TTC39A, PVALB, USP6NL, SPOCK1, TRIB3, RGS4, TBC1D2, SH3KBP1, SPIC, SLCO2A1, RNF208, UBN2, PTAR1, PKN3, UBE2D4, SLC7A1, PLEKHO1, TGM3, TET2, SLC2A1, WFS1, SPP1, RBP5, PKDCC, SERPINI1
Column: 40104_2026_1515_MOESM1_ESM.docx-5-Gene_Symbol_2

Paper: PMC13733252
